Paper: PMC5738906
Gene lists read by software from the paper's tables and supplementary files (Rummagene). Names were converted to human gene symbols, whatever the organism studied; row order is not kept.

Column: 12864_2017_4378_MOESM6_ESM.xlsx-SeqPos_output-Factor
Caption: [55], revealing 31,235 active chondrocyte enhancer regions marked by this chromatin modification (Additional file **6**)  Supplementary Dataset S5. GO analysis of cartilage-unique enhancers. (XLSX 1028 kb)
Genes (43): ATF1, ATF7, BACH1, BACH2, BATF, BATF3, FOS, FOSL1, FOXP3, IRF4, JDP2, JUN, JUNB, JUND, MAF, MAFA, MAFF, NFAT5, NFATC1, NFATC2, NFATC4, NFE2, NFE2L2, RFX1, RFX2, RORB, RUNX1, RUNX2, RUNX3, SMAD3, SOX8, SOX9, SPI1, SPIB, STAT1, STAT4, STAT5A, STAT5B, STAT6, TEAD1, TEAD3, TEAD4, TEF

Column: 12864_2017_4378_MOESM7_ESM.xlsx-GREAT_LncRNA_gene_association-Associated_protein_coding_gene
Caption: GREAT analysis to reveal protein coding genes neighboring the cartilage selective lncRNAs (Additional file **7**)  Supplementary Dataset S6. Cartilage selective lncRNAs. (XLSX 17845 kb)
Genes (59): ACTR6, ACVR1, ACVR1C, AGO2, ANKS1B, APCDD1L, B3GAT1, BAIAP2L1, BANP, BARX1, BHLHE41, BLID, BRI3, CHRAC1, COPRS, DIPK2B, ERG, FNDC1, FOXA2, FRMD6, GLI2, GPR50, HAS2, HILPDA, HS3ST3B1, IFNE, ITGB5, KCNJ15, KLF14, KRABD4, LAT, LYPLAL1, METTL2B, MKLN1, MTAP, NOMO3, NPIPB11, NTMT1, OR1F1, OXR1, PMP22, PTPA, RAB11FIP4, RNF113B, SGCA, SLC30A10, SLC39A11, SOD2, SOX9, SSTR4, STK24, STX16, TFCP2L1, UBASH3B, UMPS, VMA21, XYLT1, ZFPM2, ZNF469

Column: 12864_2017_4378_MOESM3_ESM.xlsx-Cartilage-selective_genes-Gene_name
Caption: Using the PaGeFinder algorithm, we identified 40**3**  Supplementary Dataset S2. Cartilage-selective genes. (XLSX 45110 kb)
Genes (331): ABI1, ABL2, ABTB2, ACAN, ACVR1, ADAMTS2, ADGRG1, ADGRG2, AMPD2, AMPD3, ANGPTL4, ANKRD37, ANXA2, ARC, ARSI, ATF3, AXL, B3GNT7, BBC3, BCL2A1, BCL6, BDKRB1, BEGAIN, BHLHE40, BLOC1S2, BMP2, BMP6, BTG3, C11orf91, C11orf96, C17orf107, C1QTNF3, C1QTNF8, C5AR2, CA9, CAB39, CARS1, CCL20, CCN1, CCN6, CD44, CD63, CD70, CDCP1, CDKN1A, CEBPD, CHAC1, CHAD, CHADL, CHI3L1, CHI3L2, CHRDL2, CHST3, CILP2, CLCF1, CLEC3A, CLMP, CNMD, COL10A1, COL11A1, COL11A2, COL12A1, COL14A1, COL16A1, COL25A1, COL27A1, COL2A1, COL6A2, COL9A1, COL9A2, COL9A3, COMP, COXFA4L2, CREB3L2, CSF3, CSGALNACT1, CSPG4, CSRNP1, CST1, CXCL2, CXCL3, CXCL8, CYTL1, DACT1, DDIT4L, DMP1, ECRG4, EDARADD, EDIL3, EGR2, EGR3, EGR4, ELN, EMP1, EPYC, ERG, ERRFI1, ETS2, EXTL1, FAM180A, FBLN7, FGFBP1, FGFR1, FGFRL1, FHL2, FMOD, FN1, FOSL1, FRMD6, FZD10, FZD9, G0S2, GALNT15, GDF5, GEM, GFPT2, GHR, GLIS3, GMDS, GPC1, GPRC5A, GREM1, GSC, HAPLN1, HAS1, HERPUD1, HILPDA, HK2, HMGA1, HMGA2, HRH1, HSP90AB1, HSPA1A, HSPA1B, HSPA6, HSPE1-MOB4, IBSP, ICAM1, IER3, IER5L, IFITM5, IL11, IL16, IL1A, IL33R, IL36R, IL6, INHBA, IRAK2, IST1, ITGA10, ITGA5, ITGB5, ITIH6, KANK1, KCNK1, KCNMA1, KCNQ5, KCTD4, KIFC3, KLHL21, KRT16, LAMA4, LCTL, LEF1, LIF, LOXL2, LOXL3, LOXL4, LRRC15, LTBP1, MAFF, MATN1, MATN3, MATN4, MEDAG, MET, MGP, MIA, MMP1, MMP10, MMP13, MMP14, MMP3, MMP9, MSANTD3, MSMP, MTHFD1L, MTHFD2, MYH14, NDRG1, NECTIN1, NEDD4, NFATC1, NFATC2, NGF, NIBAN2, NKX3-1, NOS2, NR1D1, NR4A2, NRP2, NT5E, NXPH4, OC90, OSMR, OTOS, P4HA1, P4HA2, P4HA3, PAM, PANX3, PDLIM4, PDLIM5, PELI1, PENK, PFKFB3, PFKFB4, PIM3, PKM, PLA2G2A, PLA2G4A, PLAGL1, PLAUR, PLEC, PLEKHG4, PLOD2, PMEPA1, PMP22, PODNL1, PPARD, PRG4, PROK2, PRR7, PRRX2, PTGES, PTGS2, PTHLH, PTK7, PTX3, PYCR1, RAB13, RAET1L, RARG, RCAN1, RCN3, RELB, RGS2, RGS3, RNF24, S100A1, S100A13, S100A2, S100A3, SAFB, SBNO2, SBSN, SCUBE3, SDK2, SEC31A, SEPTIN9, SERPINA3, SERPINE1, SERPINE2, SERPINH1, SERTAD1, SFRP5, SH3KBP1, SHMT2, SHOX, SLAMF9, SLC16A1, SLC16A3, SLC22A1, SLC28A3, SLC35E4, SLC39A14, SLC6A6, SMAD7, SMOX, SNAI1, SNAI2, SNORC, SOD2, SOX9, SP7, SPATA19, SPHK1, SPRY2, SRPX2, SSTR5, STAC2, STX1A, SUSD5, SYNJ2, THBS1, THBS3, TIAM2, TIMP1, TJP2, TM4SF1, TMEM45A, TNFAIP6, TNFRSF10B, TNFRSF10D, TNFRSF11B, TNFRSF12A, TNFSF9, TNIP1, TNP1, TPBG, TRAF3IP2, TRIB1, TRPV4, UBTD1, UCMA, UCN2, UGDH, ULBP1, ULBP2, VASN, VEGFA, VIT, WFDC3, WWP2, XYLT1, ZNF385B, ZNF385C, ZNF385D, ZNF469, ZP4

Column: 12864_2017_4378_MOESM3_ESM.xlsx-Human_skeletal_disorders-Symbol
Caption: Using the PaGeFinder algorithm, we identified 40**3**  Supplementary Dataset S2. Cartilage-selective genes. (XLSX 45110 kb)
Genes (32): ACAN, ACVR1, BMP2, CCN6, CHST3, COL10A1, COL11A1, COL11A2, COL2A1, COL9A1, COL9A2, COL9A3, COMP, DMP1, FGFR1, GDF5, GREM1, IFITM5, MATN3, MGP, MMP13, MMP9, PLOD2, PTHLH, PYCR1, SERPINH1, SHOX, SOX9, SP7, TNFRSF11B, TRPV4, XYLT1

Column: 12864_2017_4378_MOESM3_ESM.xlsx-MGI-growth_size_body-Symbol
Caption: Using the PaGeFinder algorithm, we identified 40**3**  Supplementary Dataset S2. Cartilage-selective genes. (XLSX 45110 kb)
Genes (128): ABI1, ABL2, ACAN, ACVR1, ADAMTS2, AMPD2, AMPD3, ANGPTL4, ANXA2, ARC, BBC3, BCL6, BMP2, BMP6, CD44, CDKN1A, CHAD, CLCF1, COL10A1, COL11A1, COL11A2, COL12A1, COL27A1, COL2A1, COL6A2, COMP, CREB3L2, CSGALNACT1, CSPG4, CSRNP1, DACT1, DMP1, EDARADD, EGR2, EPYC, ERG, ERRFI1, ETS2, FGFR1, FGFRL1, FMOD, FN1, FOSL1, FZD9, G0S2, GDF5, GHR, GLIS3, GREM1, GSC, HAPLN1, HK2, HMGA1, HMGA2, HRH1, IBSP, ICAM1, IL6, INHBA, ITGA5, KCNMA1, KRT16, LAMA4, LEF1, LIF, LOXL3, LTBP1, MATN3, MET, MGP, MMP13, MMP14, MMP9, MTHFD1L, MTHFD2, NDRG1, NECTIN1, NFATC1, NFATC2, NGF, NOS2, NR1D1, NR4A2, NRP2, OSMR, P4HA1, PAM, PIM3, PLA2G4A, PLAGL1, PLEC, PMP22, PPARD, PRRX2, PTGS2, PTHLH, PTK7, RARG, RCAN1, RELB, SAFB, SBNO2, SERPINE1, SERPINH1, SFRP5, SH3KBP1, SLC16A1, SLC39A14, SLC6A6, SMAD7, SNAI1, SNAI2, SOD2, SOX9, SPRY2, SSTR5, STX1A, THBS1, THBS3, TIMP1, TJP2, TNFRSF11B, TNIP1, TRAF3IP2, TRIB1, UGDH, VEGFA, XYLT1

Column: 12864_2017_4378_MOESM3_ESM.xlsx-MGI-skeleton-Symbol
Caption: Using the PaGeFinder algorithm, we identified 40**3**  Supplementary Dataset S2. Cartilage-selective genes. (XLSX 45110 kb)
Genes (92): ACAN, ACVR1, ADAMTS2, AMPD3, AXL, BMP2, BMP6, BTG3, C1QTNF3, CD44, CDKN1A, CHAD, CHST3, CNMD, COL10A1, COL11A1, COL11A2, COL12A1, COL14A1, COL27A1, COL2A1, COL9A1, COL9A2, COMP, CREB3L2, CSGALNACT1, CSRNP1, CYTL1, DACT1, DMP1, EGR2, EGR3, ELN, EPYC, ERRFI1, FGFR1, FGFRL1, FHL2, FMOD, FOSL1, FZD9, GDF5, GHR, GMDS, GREM1, GSC, HAPLN1, IBSP, IL6, INHBA, ITGA10, KLHL21, LEF1, LIF, LOXL3, LTBP1, MATN1, MATN3, MGP, MIA, MMP13, MMP14, MMP3, MMP9, NFATC1, NFATC2, NKX3-1, NOS2, OTOS, PFKFB4, PLAGL1, PPARD, PRG4, PRRX2, PTGS2, PTHLH, PTK7, RARG, SAFB, SBNO2, SERPINH1, SLC39A14, SNAI1, SNAI2, SOX9, SP7, THBS1, THBS3, TNFRSF11B, UCMA, VEGFA, XYLT1

Column: 12864_2017_4378_MOESM3_ESM.xlsx-MGI-craniofacial-Symbol
Caption: Using the PaGeFinder algorithm, we identified 40**3**  Supplementary Dataset S2. Cartilage-selective genes. (XLSX 45110 kb)
Genes (52): ABI1, ACAN, ACVR1, ADAMTS2, BMP2, CDKN1A, COL10A1, COL11A1, COL11A2, COL27A1, COL2A1, CREB3L2, CSRNP1, DMP1, EDARADD, EGR2, FGFR1, FGFRL1, FMOD, GMDS, GSC, HAPLN1, HMGA2, IFITM5, INHBA, KRT16, LEF1, LOXL3, LTBP1, MET, MMP14, MTHFD1L, NECTIN1, NFATC1, NFATC2, NOS2, NRP2, PRRX2, PTHLH, PTK7, RARG, SERPINH1, SMAD7, SNAI1, SNAI2, SOX9, SPRY2, TNFRSF11B, TRAF3IP2, UGDH, VEGFA, XYLT1

Column: 12864_2017_4378_MOESM3_ESM.xlsx-MGI-lmbs_digits_tail-Symbol
Caption: Using the PaGeFinder algorithm, we identified 40**3**  Supplementary Dataset S2. Cartilage-selective genes. (XLSX 45110 kb)
Genes (60): ACAN, ACVR1, BMP2, CD44, CDKN1A, COL10A1, COL11A1, COL12A1, COL27A1, COL2A1, COL9A1, COL9A2, COMP, CREB3L2, CSGALNACT1, DACT1, DMP1, EDARADD, EGR2, EPYC, ERRFI1, FGFR1, FMOD, FN1, GDF5, GHR, GREM1, GSC, HAPLN1, IBSP, IFITM5, ITGA10, LEF1, LTBP1, MATN3, MET, MMP13, MMP14, MMP9, NFATC1, NKX3-1, P4HA1, PFKFB4, PLAGL1, PRG4, PRRX2, PTHLH, PTK7, RELB, SERPINH1, SFRP5, SLC39A14, SOX9, SP7, SPRY2, THBS1, THBS3, TNFRSF11B, VEGFA, XYLT1

Column: 12864_2017_4378_MOESM3_ESM.xlsx-MGI-all_phenotypes-Symbol
Caption: Using the PaGeFinder algorithm, we identified 40**3**  Supplementary Dataset S2. Cartilage-selective genes. (XLSX 45110 kb)
Genes (153): ABI1, ABL2, ACAN, ACVR1, ADAMTS2, AMPD2, AMPD3, ANGPTL4, ANXA2, ARC, AXL, BBC3, BCL6, BMP2, BMP6, BTG3, C1QTNF3, CD44, CDKN1A, CHAD, CHST3, CLCF1, CNMD, COL10A1, COL11A1, COL11A2, COL12A1, COL14A1, COL27A1, COL2A1, COL6A2, COL9A1, COL9A2, COMP, CREB3L2, CSGALNACT1, CSPG4, CSRNP1, CYTL1, DACT1, DMP1, EDARADD, EGR2, EGR3, ELN, EPYC, ERG, ERRFI1, ETS2, FGFR1, FGFRL1, FHL2, FMOD, FN1, FOSL1, FZD9, G0S2, GDF5, GHR, GLIS3, GMDS, GREM1, GSC, HAPLN1, HK2, HMGA1, HMGA2, HRH1, IBSP, ICAM1, IFITM5, IL6, INHBA, ITGA10, ITGA5, KCNMA1, KLHL21, KRT16, LAMA4, LEF1, LIF, LOXL3, LTBP1, MATN1, MATN3, MET, MGP, MIA, MMP13, MMP14, MMP3, MMP9, MTHFD1L, MTHFD2, NDRG1, NECTIN1, NFATC1, NFATC2, NGF, NKX3-1, NOS2, NR1D1, NR4A2, NRP2, OSMR, OTOS, P4HA1, PAM, PFKFB4, PIM3, PLA2G4A, PLAGL1, PLEC, PMP22, PPARD, PRG4, PRRX2, PTGS2, PTHLH, PTK7, RARG, RCAN1, RELB, SAFB, SBNO2, SERPINE1, SERPINH1, SFRP5, SH3KBP1, SLC16A1, SLC39A14, SLC6A6, SMAD7, SNAI1, SNAI2, SOD2, SOX9, SP7, SPRY2, SSTR5, STX1A, THBS1, THBS3, TIMP1, TJP2, TNFRSF11B, TNIP1, TRAF3IP2, TRIB1, UCMA, UGDH, VEGFA, XYLT1

Column: 12864_2017_4378_MOESM3_ESM.xlsx-MGI-unknown_phenotype-Symbol
Caption: Using the PaGeFinder algorithm, we identified 40**3**  Supplementary Dataset S2. Cartilage-selective genes. (XLSX 45110 kb)
Genes (93): ANKRD37, ARSI, B3GNT7, BEGAIN, C11orf91, C11orf96, C17orf107, C1QTNF8, CAB39, CARS1, CCL20, CHAC1, CHADL, CHI3L2, CHRDL2, CILP2, CLEC3A, CLMP, COL16A1, COL9A3, COXFA4L2, CST1, CXCL3, CXCL8, DDIT4L, ECRG4, EXTL1, FAM180A, FBLN7, FGFBP1, FRMD6, GALNT15, HILPDA, HSPA6, HSPE1-MOB4, IER5L, IL11, IST1, ITIH6, KANK1, KCTD4, LCTL, LOXL4, MATN4, MEDAG, MSANTD3, MSMP, NEDD4, NIBAN2, P4HA2, P4HA3, PANX3, PDLIM4, PLA2G2A, PLEKHG4, PLOD2, PMEPA1, PODNL1, PRR7, RAB13, RAET1L, RCN3, RNF24, S100A13, S100A2, S100A3, SBSN, SEC31A, SHMT2, SHOX, SLAMF9, SLC16A3, SLC28A3, SLC35E4, SMOX, SNORC, SPATA19, SRPX2, STAC2, SUSD5, TIAM2, TM4SF1, TMEM45A, UBTD1, ULBP1, ULBP2, VIT, WFDC3, ZNF385B, ZNF385C, ZNF385D, ZNF469, ZP4

Column: 12864_2017_4378_MOESM3_ESM.xlsx-MGI-no_bone_phenotype-Symbol
Caption: Using the PaGeFinder algorithm, we identified 40**3**  Supplementary Dataset S2. Cartilage-selective genes. (XLSX 45110 kb)
Genes (85): ABTB2, ADGRG1, ADGRG2, ATF3, BCL2A1, BDKRB1, BHLHE40, BLOC1S2, C5AR2, CA9, CCN1, CCN6, CD63, CD70, CDCP1, CEBPD, CHI3L1, COL25A1, CSF3, CXCL2, EDIL3, EGR4, EMP1, FZD10, GEM, GFPT2, GPC1, GPRC5A, HAS1, HERPUD1, HSP90AB1, HSPA1A, HSPA1B, IER3, IL16, IL1A, IL33R, IL36R, IRAK2, ITGB5, KCNK1, KCNQ5, KIFC3, LOXL2, LRRC15, MAFF, MMP1, MMP10, MYH14, NT5E, NXPH4, OC90, PDLIM5, PELI1, PENK, PFKFB3, PKM, PLAUR, PROK2, PTGES, PTX3, PYCR1, RGS2, RGS3, S100A1, SCUBE3, SDK2, SEPTIN9, SERPINA3, SERPINE2, SERTAD1, SLC22A1, SPHK1, SYNJ2, TNFAIP6, TNFRSF10B, TNFRSF10D, TNFRSF12A, TNFSF9, TNP1, TPBG, TRPV4, UCN2, VASN, WWP2

Column: 12864_2017_4378_MOESM5_ESM.xlsx-Cartilage-selective_TFs-Symbol
Caption: [33], 34 selectively expressed cartilage transcription factors were identified [Figs. 1a, 2; Additional file **5**]  Supplementary Dataset S4. Cartilage-selective transcription factors and motif analysis. (XLSX 26 kb)
Genes (34): ATF3, BCL6, BHLHE40, CEBPD, CREB3L2, EGR2, EGR3, EGR4, ERG, ETS2, FOSL1, GLIS3, GSC, HMGA1, HMGA2, LEF1, MAFF, NFATC1, NFATC2, NKX3-1, NR1D1, NR4A2, PLAGL1, PPARD, PRRX2, RARG, RELB, SHOX, SMAD7, SNAI1, SNAI2, SOX9, SP7, ZNF469

Column: 12864_2017_4378_MOESM5_ESM.xlsx-SeqPos_output-Factor
Genes (98): AHR, ARNT, ATF2, ATF4, ATF6, BRCA1, CENPB, CREB3, CREB3L1, CTCF, DEAF1, E2F1, E2F2, E2F3, E2F4, E2F6, E4F1, EGR1, EGR2, EGR3, EGR4, ELF1, ELK1, EPAS1, ERG, ETV1, ETV3, ETV6, FLI1, FOXN1, GABPA, GABPB1, GLIS1, GLIS2, GMEB2, GTF2I, GTF2IRD1, HES1, HEY1, HEY2, HIF1A, HINFP, HMGN1, INSM1, KLF13, KLF14, KLF15, KLF16, MAZ, MTF1, MYC, MYOG, MZF1, NEUROD1, NFKB2, NFYA, PATZ1, PAX2, PAX4, PAX5, PLAG1, PLAGL1, REL, RELA, REST, RFX4, RUNX2, SP1, SP2, SP3, SP4, SP8, SPIB, SREBF2, TEAD2, TFAP2A, TFAP2B, TFAP2C, TFCP2, TFCP2L1, UBP1, WT1, XBP1, ZBTB33, ZBTB49, ZBTB7A, ZBTB7B, ZBTB7C, ZIC1, ZIC2, ZIC3, ZIC4, ZNF143, ZNF219, ZNF263, ZNF350, ZNF423, ZNF740
